Source: Rummagene, which extracts columns of genes from supplementary tables. Genes are given as human symbols even where the study used another organism, and not in the table's order.

Genes (8): TFRC, BCL2, BAX, ACSL4, SLC7A11, FTH1, TP53, GPX4
Column: v1.xml-Table_1-Name

Paper: PMC13696320
